Source: Rummagene, which extracts columns of genes from supplementary tables. Genes are given as human symbols even where the study used another organism, and not in the table's order.

Genes (9): AR, CD44, PROM1, SMO, EGFR, ABCG2, KRT5, SHH, EGF
Column: v1.xml-TABLE_1-Gene

Paper: PMC3228252
